Paper: PMC4718665 (part 1 of 3)
Gene lists read by software from the paper's tables and supplementary files (Rummagene). Names were converted to human gene symbols, whatever the organism studied; row order is not kept.

Column: pone.0147027.s009.xlsx-Filtered_Gene_List-14-Unnamed_1
Caption: are listed in S8 Table, and a complete perturbed gene list is provided in **S9 Table**  List of significantly scored genes by time pre-seroconversion (pSN) using DESeq.(XLSX)  Click here for additional data file
Genes (48): ADAR, AKAP7, ALOX15, AOX1, ATP8B4, CAMK2D, CD274, DACH1, DGKG, EIF2AK2, EPSTI1, FCHSD2, GBP4, GBP5, GIMAP8, GNL3L, GPHN, HERC6, IFI16, IL1R1, LAP3, MACF1, MDM4, MOV10, MX1, NAMPT, NMI, OAS1, PARP12, PARP14, PIK3AP1, PKIB, PLAC8, PML, RIGI, RNF213, SP140L, STAT1, SULT6B1, TDRD7, TENT2, TNFSF10, TRANK1, TRIM34, USP18, USP25, XAF1, ZNRF2

Column: pone.0147027.s009.xlsx-Filtered_Gene_List-14-Unnamed_6
Genes (235): ABCC4, ABRAXAS1, ACSL3, ACSL5, ACTG1, ADK, ANP32A, ANXA3, ARHGAP15, ARHGAP17, ARID5B, ARL15, ARL6IP1, ATF4, ATOSA, ATP10D, ATP2B1, ATRN, AVEN, BACH2, BANK1, BCAS3, BCL11A, BLNK, BTBD9, CALM1, CAMK2D, CARMIL1, CCDC91, CD38, CD52, CD79A, CDH10, CDH23, CDK11B, CDK19, CHD3, CHM, CLIC1, CNOT4, CR2, CSNK1G1, CYRIB, DAAM1, DAPK1, DCUN1D1, DDX6, DENND5B, DLG1, DNAI1, DOCK4, DTD1, EAF2, EBF1, EDA, EEF1B2, EEF2, EIF1, EIF4B, EIF4G3, EVI5, EXOC4, FCHSD2, FCRL1, FGF18, FILIP1L, FOXP1, GBE1, GDA, GIMAP4, GIMAP7, GNAI2, GNL3L, GPHN, GRK3, GRK6, GSK3B, HDAC9, HERC1, HMGN2, IER2, IK, IKZF2, IL27RA, IL7, ITGA4, ITPR1, JARID2, KARS1, KDM6A, KLHL3, KYNU, LAPTM5, LASP1, LRCH1, LRRC8D, LRRK2, LSP1, LTB, MACF1, MAN1A1, MAN2A1, MBNL1, MCU, MED13L, MEF2A, MGAT4A, MICU1, MTA2, MYH9, NAF1, NAV3, NFE2L3, NFYC, NOTCH2, NRBP1, NRROS, NSMCE2, NXPH1, OST4, PARP8, PCSK6, PHF21A, PIM1, PLCL2, POLA1, PRKAR2A, PTMA, PTPN18, PUF60, QTMAN, RAC2, RAF1, RAPGEF1, RHOH, RIC1, RPL10A, RPL11, RPL12, RPL13, RPL13A, RPL14, RPL15, RPL17, RPL19, RPL21, RPL26, RPL27, RPL31, RPL32, RPL34, RPL36, RPL37, RPL37A, RPL4, RPL5, RPL6, RPLP0, RPLP2, RPS10, RPS16, RPS17, RPS20, RPS23, RPS24, RPS25, RPS27A, RPS28, RPS3A, RPS4X, RPS6, RPS7, RPS8, RRAS2, RTN3, RUNX1T1, RYBP, SASH3, SCFD2, SERBP1, SETX, SGMS1, SIK3, SLC16A7, SLC25A26, SLC2A13, SLC2A3, SLC35D2, SLC4A8, SMURF1, SOS1, SP140, SP140L, SPN, SPTLC2, SSBP2, SSR2, STAG1, STIM2, STMN1, STRBP, STX2, SUCLG2, SUN2, SYF2, TANK, TBC1D1, TBC1D5, TCEAL4, TCF4, TGFBR1, TLE3, TMA7, TMEM163, TMSB4X, TNFSF10, TOX, TPM4, TUBGCP5, UBE2E2, UBE2K, UTP14A, VPS13B, VPS8, WDFY4, WDR31, YBX1, ZCCHC7, ZEB1, ZEB2, ZFAND3, ZNF197, ZNF318, ZNF608, ZNRF2

Column: pone.0147027.s009.xlsx-Filtered_Gene_List-14-Unnamed_11
Genes (546): AAK1, ABCB7, ABL2, ACAP2, ACSL3, ACTB, ACTG1, ADAT1, ADD1, ADK, AFF3, AFG2A, AGO3, ALDOA, AMN1, ANAPC13, ANP32A, APEX1, ARID1B, ARID2, ARIH1, ARL15, ARL6IP1, ARPC1B, ARPC5, ARRB2, ASXL1, ATF4, ATM, ATP5MC3, ATP5PD, ATRN, ATXN2, ATXN7L3B, AVEN, BACH2, BCAS3, BDP1, BLNK, BRD4, BTBD9, BTG2, CALM1, CALM2, CALM3, CALR, CAMK2D, CAPNS1, CARMIL1, CBLB, CCDC91, CCND3, CCNG1, CD37, CD52, CD68, CD79A, CD99, CDC14A, CDC42BPB, CDC42SE1, CDH10, CDH23, CDK11B, CDK13, CDK19, CDKAL1, CDKN2D, CERS2, CETN3, CFL1, CHCHD2, CHM, CITED2, CLIC1, CMTM6, CNBP, CNNM2, CNOT4, COA5, COG5, COMMD1, COPS9, CORO1A, COX6C, COX7A2L, CR2, CRAMP1, CRISP3, CSNK1G1, DAD1, DCUN1D1, DDX10, DDX24, DDX6, DIP2B, DLG1, DNAI1, DOCK11, DOCK7, DOP1B, DTD1, DUSP1, DYM, EAF2, EBF1, EDA, EEF1A1, EEF1B2, EEF1G, EEF2, EIF1, EIF3CL, EIF3D, EIF4A1, EIF4B, EIF4G3, EIF5A, ELMO1, EMP3, ENO1, ENY2, EPHX2, ERH, ETFB, EXOC4, EXOC6B, EXT1, FAM162A, FAM32A, FANCC, FAU, FBXO11, FCHSD2, FCRL1, FCRL3, FGF18, FHIT, FILIP1L, FNDC7, FNIP1, FOXP1, FTO, FUT8, GABARAP, GABARAPL1, GABARAPL2, GAPDH, GIMAP4, GIMAP7, GLIPR2, GLRX, GMFG, GNAI2, GNG2, GNL3L, GPHN, GRK6, GSK3B, H2AC12, H2AC6, H2AZ1, H2BC21, H3-3A, H3-3B, H3-5, HDAC1, HDAC8, HELB, HIBCH, HMBOX1, HMGB1, HMGB2, HMGN2, HNRNPAB, HNRNPUL1, HNRNPUL2, HSP90AB1, HSPE1, IER2, IER5, IK, IKZF2, IL27RA, IL7, ILK, IMMP1L, ITFG1, ITGA4, ITGB6, ITM2B, ITPR1, ITPR2, KANSL3, KARS1, KCNQ5, KCP, KCTD9, KDM6A, KLF12, KLF8, KLHL2, LAPTM5, LASP1, LCLAT1, LCORL, LDB1, LDHB, LFNG, LGALS9, LGMN, LIN54, LINGO2, LLPH, LPP, LRBA, LRCH1, LRRC8C, LRRC8D, LSP1, LTB, LY6E, MACF1, MAF, MAGI3, MAML3, MAN1A1, MAN2A1, MARK3, MBNL1, MDM4, MED13L, MEF2A, MGAT4A, MICOS10, MICU1, MIDN, MKLN1, MRFAP1, MSN, MTA2, MTF2, MTMR3, MYCBP2, MYD88, MYH9, MYL6, NACA, NAF1, NAV3, NBEA, NDFIP1, NDUFS2, NDUFS5, NEDD8, NENF, NFATC3, NFE2, NFKB1, NFYC, NHERF1, NID2, NIPAL1, NLK, NME1, NME2, NONO, NOP56, NOX1, NPM1, NRBP1, NRROS, NSF, NSMCE2, NXPH1, OAZ1, ODC1, ORC4, OST4, PA2G4, PABPC1, PACS1, PAH, PAN3, PAPPA, PAQR8, PARK7, PBX3, PCBP3, PCSK6, PDAP1, PDGFD, PEBP1, PFDN1, PFKFB3, PFN1, PGAM1, PHF21A, PHF8, PIGC, PIK3R3, PIM1, PIP4K2A, PJA2, PKM, PLA2G15, POLA1, POLD1, POLE4, POMP, PPP2R5E, PRDX2, PRKAR2A, PRKCH, PRKD3, PRR13, PSMA7, PSMB4, PSMB8, PSME1, PTMA, PTP4A2, PTPN18, PUF60, QTMAN, R3HDM2, RAB5C, RABGAP1L, RAC2, RACK1, RALGPS2, RALY, RARA, RASAL2, RBM41, RBM6, RERE, RFX3, RFXAP, RHOH, RNF130, RPAP2, RPL10, RPL10A, RPL11, RPL12, RPL13, RPL13A, RPL14, RPL15, RPL17, RPL19, RPL21, RPL22, RPL23, RPL23A, RPL24, RPL26, RPL27, RPL27A, RPL3, RPL30, RPL31, RPL32, RPL34, RPL35, RPL35A, RPL36, RPL36A, RPL36AL, RPL37, RPL37A, RPL4, RPL5, RPL6, RPL7, RPL7A, RPL8, RPL9, RPLP0, RPLP1, RPLP2, RPS10, RPS11, RPS12, RPS13, RPS14, RPS15, RPS15A, RPS16, RPS17, RPS18, RPS2, RPS20, RPS21, RPS23, RPS24, RPS25, RPS26, RPS27, RPS27A, RPS28, RPS3A, RPS4X, RPS5, RPS6, RPS6KA6, RPS7, RPS8, RPSA, RPTOR, RRAS2, RSBN1L, RSL1D1, RSRC1, RUNX1, RUNX1T1, RYBP, S100A10, S100A11, S100A4, S100A8, SAP18, SASH3, SAT1, SCD, SCFD2, SEH1L, SELENOK, SELL, SERBP1, SETX, SF3A1, SF3B2, SIK3, SKAP1, SLC16A7, SLC23A1, SLC25A26, SLC2A13, SLC2A3, SLC30A7, SLC35D2, SLC38A9, SLC4A7, SLC4A8, SLC7A11, SLC9A7, SMARCD2, SMC5, SMCHD1, SMYD3, SNU13, SOS1, SP140, SPAG7, SPG11, SPI1, SPN, SQSTM1, SRBD1, SSBP2, SSR2, STAG1, STIM1, STIM2, STMN1, STRBP, SUB1, SUCLG2, SUN2, SUPT3H, SYF2, SYN1, TAF1, TAGLN2, TALDO1, TBC1D25, TBC1D5, TCEAL4, TCF12, TCF4, TIMM13, TIPRL, TLE4, TLK1, TMA7, TMCC3, TMED9, TMEM163, TMSB10, TMSB4X, TNFSF10, TOB2, TOMM22, TOX, TPI1, TPK1, TPM4, TPT1, TRIT1, TTC17, TUBA1A, TUBA1B, TUBA4A, TUBB2B, TUBB4B, TUBGCP5, TYROBP, UBA52, UBAP1L, UBB, UBD, UBE2K, UBE3D, UBL5, UBR3, UBTF, UBXN7, UQCRH, USP24, USP40, UST, UTRN, VASP, VAT1L, VPS13B, VPS8, WDR1, WDR31, XPR1, YBX1, ZBTB20, ZCCHC7, ZDHHC17, ZDHHC7, ZEB1, ZEB2, ZFAND3, ZFP36L2, ZNF197, ZNF609, ZNRF2, ZRANB3, ZYX, ZZZ3

Column: pone.0147027.s009.xlsx-Filtered_Gene_List-14-Unnamed_16
Genes (505): AAK1, ABCB7, ABL2, ACAD10, ACAP2, ACBD6, ACSL3, ACTG1, ACTR2, ADAT1, ADK, AFF3, AHCY, ALDH2, ALDOA, AMN1, ANP32A, ANP32E, APEX1, ARF3, ARHGAP30, ARID1B, ARID2, ARL15, ARL4A, ARL6IP1, ARMC10, ARPC1B, ARPC5, ARRB2, ASXL1, ATF4, ATP5F1B, ATP5MC3, ATP6V0C, ATP8B4, ATRN, ATXN7L3B, BAG1, BCAS3, BHLHE40, BRD2, BRD4, BTBD9, BTG1, BTG2, CALCOCO1, CALM2, CALM3, CAMK2D, CARD6, CCDC146, CCDC18, CCDC91, CCND3, CCNG1, CCR1, CCSER2, CD2, CD52, CD68, CD79A, CD99, CDC14A, CDC42SE1, CDH10, CDH23, CDK11B, CDK13, CDK19, CDKAL1, CDKN2D, CEACAM6, CEP120, CERS6, CFL1, CFP, CHCHD2, CHD4, CHM, CIAO2A, CITED2, CLIC1, CMTM6, CNN2, CNNM2, CNOT4, COA5, COG5, COMMD1, COPS9, CORO1A, CORO2A, COX6C, CRAMP1, CRISP3, CRISPLD2, CRLS1, CSNK1G1, CTDNEP1, CXCR2, DAD1, DAGLB, DDX10, DDX6, DIP2B, DNAI1, DOCK11, DOCK4, DOP1B, DTD1, DTNB, DUSP1, DUSP6, DYM, ECM1, EDA, EEF1A1, EEF1B2, EEF2, EFHD2, EIF3CL, EIF3D, EIF4A1, EIF4B, EIF4G2, EIF4G3, EIF5A, ELMO1, EML4, EMP3, ENY2, EPHX2, ERP29, ETV6, EXOC4, EXOC6B, EXOC8, EXOSC10, EXT1, FAM107B, FAM53C, FCER1G, FCHSD2, FCMR, FCRL3, FGF18, FGL2, FHIT, FKBP2, FMNL1, FOXP1, FTO, GABARAP, GABARAPL1, GABARAPL2, GAPDH, GBF1, GDA, GDI1, GIMAP7, GLRX, GMFG, GNAI2, GNL3L, GPHN, GPSM3, GRK6, H2AZ1, H2BC21, H3-3A, H3-3B, HDAC1, HDAC7, HDAC8, HMBOX1, HMGB2, HMGN2, HMGN4, HNRNPA0, HNRNPAB, HNRNPD, HNRNPUL1, HNRNPUL2, HSP90AA1, HSP90AB1, HSPA5, HSPA8, HSPE1, IER2, IER5, IK, IL1B, IL27RA, IRF2BP2, ITFG1, ITGA4, ITM2B, KARS1, KCNQ5, KIAA1328, KLF6, KLF8, KLHL2, KRCC1, KYNU, LAPTM5, LASP1, LCLAT1, LCP1, LDB1, LDHB, LFNG, LITAF, LLPH, LMO2, LPP, LRBA, LRRC8D, LRRFIP1, LSP1, LTB, LY6E, MACF1, MAGI3, MAML3, MAN2A1, MARK3, MCL1, MCUB, MDFIC, MDM4, MEF2A, MGAT4A, MICU1, MIDN, MKLN1, MRFAP1, MSN, MTA2, MTF2, MTMR12, MYADM, MYH9, NDFIP1, NDUFA10, NEDD8, NFE2, NFIL3, NFKBIA, NHERF1, NME1, NOP56, NPM1, NRBP1, NSMCE2, OAZ1, ODC1, OLA1, OPHN1, ORMDL3, OST4, PABPC1, PACS1, PBX3, PDGFD, PEBP1, PFKFB3, PFN1, PGAM1, PGD, PGK1, PHF21A, PHTF1, PIGC, PIK3R3, PJA2, PKM, PLCL1, PLCL2, PNRC2, POLA1, POLD1, POMP, PPIA, PPP2R5E, PRIM2, PRKAR2A, PRKCH, PRPF8, PSMA7, PSMB4, PSMB8, PSME1, PTMA, PTP4A2, PTPN18, PUF60, QTMAN, RAB4A, RAB5B, RAB5C, RABGAP1L, RAC2, RACK1, RAN, RARA, RBM41, RERE, RFLNB, RHOG, RNF130, RPL10, RPL10A, RPL11, RPL12, RPL13, RPL13A, RPL14, RPL15, RPL17, RPL19, RPL21, RPL23, RPL26, RPL27, RPL27A, RPL28, RPL3, RPL31, RPL32, RPL34, RPL35, RPL35A, RPL36, RPL36A, RPL36AL, RPL37, RPL37A, RPL4, RPL5, RPL6, RPL7, RPL8, RPL9, RPLP0, RPLP1, RPLP2, RPN1, RPS10, RPS11, RPS12, RPS15, RPS16, RPS17, RPS18, RPS20, RPS23, RPS24, RPS25, RPS26, RPS27, RPS27A, RPS28, RPS3A, RPS4X, RPS5, RPS6, RPS6KA6, RPS7, RPS8, RRAS2, RSL1D1, RSRC1, RSRC2, RUNX2, RYBP, S100A10, S100A4, S1PR1, SAP18, SASH3, SAT1, SCFD2, SDHAF3, SELENOK, SELL, SERBP1, SERGEF, SF3B2, SIK3, SKAP1, SLC16A10, SLC23A1, SLC25A26, SLC25A3, SLC2A13, SLC2A3, SLC30A7, SLC38A2, SLC44A2, SLC9A9, SMARCD2, SMYD3, SNRNP200, SNU13, SP140L, SPG11, SPI1, SPIB, SPN, SQOR, SQSTM1, SRBD1, SSBP2, SSR2, STAG1, STIM1, STK3, STMN1, STRBP, SUB1, SUN2, SUPT3H, SUPT6H, SYF2, SYN1, TAGLN2, TAPBP, TBC1D25, TBC1D5, TBCE, TCEAL4, TCF12, TCN1, TCTN1, TIMM13, TIPRL, TKT, TLE3, TLE4, TLE5, TMA7, TMBIM4, TMCC3, TMED9, TMEM163, TMEM164, TMEM50A, TMSB4X, TNFRSF1B, TNFSF10, TNKS, TOB2, TOMM22, TOX, TP53INP1, TPK1, TSPYL1, TUBA1A, TUBA1B, TUBB2B, TUBB4B, TUBGCP5, UBA1, UBB, UBC, UBD, UBE2K, UBE2Q1, UBE2V1, UBL5, UBR7, UQCRB, UQCRH, UST, UTP14A, UTRN, VAT1L, VIM, VPS13B, VPS25, VPS8, WDR1, WDR31, WDR55, WIPF1, XPR1, YBX1, YWHAB, ZBTB20, ZCCHC7, ZDHHC17, ZEB1, ZEB2, ZFAND3, ZFP36, ZFP36L1, ZFP36L2, ZNF197, ZNF609, ZNRF2, ZRANB3, ZYX, ZZZ3

Column: pone.0147027.s009.xlsx-Filtered_Gene_List-14-Unnamed_21
Genes (527): ABCB7, ABHD12B, ABL2, ACAP2, ACSL3, ACTG1, ADD1, ADK, AFF3, AFG2A, AGO3, ALDH2, ALDOA, AMN1, ANKRD11, ANP32A, APEX1, APOBR, ARB2A, ARF3, ARHGAP15, ARHGAP24, ARHGDIB, ARID1B, ARID2, ARID5B, ARL15, ARL6IP1, ARPC1B, ARPC5, ASXL1, ATF4, ATM, ATOSA, ATP2B1, ATP5F1B, ATRN, ATXN7L3B, AVEN, BABAM2, BAG1, BANK1, BCAS3, BCL11A, BLCAP, BLNK, BTBD9, BTG1, BTG2, CALM1, CALM3, CAMK1D, CAMK2D, CAMK4, CAPNS1, CARD6, CBLB, CCDC91, CCL16, CCND3, CCNI, CCSER2, CD2, CD37, CD52, CD79A, CDC14A, CDC42SE1, CDH10, CDH23, CDK11B, CDK13, CDK19, CDKAL1, CDKN1B, CDKN2D, CENPI, CEP85L, CERS2, CHD3, CHD4, CHM, CLIC1, CMTM3, CNNM2, CNNM3, CNOT4, CNPPD1, COA5, COG5, COMMD1, COPS9, CORO1A, COX4I1, COX5B, COX6C, CSNK1G1, CUL3, DAD1, DAGLB, DAXX, DCAF6, DCUN1D1, DDX10, DDX39A, DDX6, DENND5B, DLG1, DOCK4, DTNBP1, DYM, EAF2, EBF1, ECM1, EEF1G, EEF2, EHD3, EIF1, EIF3CL, EIF3D, EIF4B, EIF4G3, EIF5A, ELMO1, EMP3, ERP29, ERP44, ETV6, EVI5, EXOC4, EXOC6B, EXT1, FAF1, FANCC, FANCL, FAU, FBXO11, FCER1G, FCHSD2, FCMR, FCRL1, FGF18, FHIT, FILIP1L, FKBP1A, FKBP2, FNIP1, FOXP1, FTH1, FTL, FTO, FUT8, GABARAP, GABARAPL1, GABARAPL2, GANAB, GAPDH, GBE1, GBF1, GDA, GDI1, GIMAP7, GLMN, GLRX, GMDS, GNAI2, GNAS, GNL3L, GPHN, GPSM3, GPX1, GRK6, GSK3B, H2AC20, H2AC6, H2BC21, H3-3A, H3-3B, HACD2, HDAC8, HDAC9, HMGB2, HMGN2, HNRNPAB, HNRNPUL1, HNRNPUL2, HS2ST1, IER2, IER5, IFITM2, IK, IKZF2, IL27RA, IMMP1L, INPPL1, IP6K1, IRF1, ITFG1, ITGA4, ITM2B, ITPR1, ITPR2, JAK3, KANSL3, KARS1, KDM6A, KLF6, KLF8, KLHL2, KYNU, LAPTM5, LASP1, LCLAT1, LCP1, LDB1, LDHB, LFNG, LGMN, LMO2, LPP, LRBA, LRCH1, LRRC8D, LRRFIP1, LRRK2, LSP1, LTB, LY6E, MAGED1, MAN1A1, MAN2A1, MAP2K7, MAPRE2, MBNL1, MCU, MDM4, MED13L, MEF2A, MFNG, MGAT4A, MICU1, MKLN1, MLEC, MSN, MSRB1, MTA2, MTF2, MTMR3, MYH9, MYO1F, NAV3, NCK1, NDUFA10, NDUFB8, NEDD8, NENF, NFE2, NFE2L1, NFIL3, NFKBIA, NFYC, NGRN, NHERF1, NID2, NLK, NME1, NOLC1, NONO, NOP56, NPC2, NPM1, NRBP1, NSMCE2, OAZ1, OLA1, ORC4, ORMDL3, OST4, PABPC1, PAN3, PBX3, PBXIP1, PDGFD, PDSS2, PEA15, PEBP1, PFDN1, PGK1, PHF21A, PIGC, PIM1, PJA2, PKM, PKN2, PLCL2, POLD1, PPP1R10, PPP2R5E, PPP3CA, PPP3R1, PPT1, PRDX2, PRDX5, PRELID1, PRIM2, PRKAR2A, PRKD3, PRORP, PRPF8, PSMA7, PSMB4, PSMB8, PSME1, PTPN18, PTPN6, PYGL, QTMAN, RAB5B, RAB5C, RABGAP1L, RAC2, RACK1, RALGPS2, RALY, RAPGEF6, RARA, RASA1, RASSF1, RBM41, RCC2, REPS1, RFX3, RHOB, RHOH, RIC1, RNASEH2C, RNF113A, RPAP2, RPL10, RPL10A, RPL11, RPL13, RPL13A, RPL17, RPL19, RPL21, RPL26, RPL27, RPL27A, RPL3, RPL31, RPL32, RPL34, RPL35, RPL35A, RPL36, RPL36A, RPL36AL, RPL37, RPL37A, RPL4, RPL6, RPL7, RPL8, RPL9, RPLP0, RPLP1, RPN1, RPS10, RPS11, RPS14, RPS15, RPS16, RPS17, RPS18, RPS2, RPS20, RPS23, RPS24, RPS25, RPS28, RPS4X, RPS5, RPS6, RPS6KA6, RPS7, RPS8, RPS9, RPSA, RRAS2, RSBN1L, RSL1D1, RSRC1, RTN3, RUNX1, RUNX1T1, RYBP, SAP18, SASH3, SAT1, SCFD2, SDHAF3, SELENOK, SELL, SERBP1, SETX, SF3A1, SF3B2, SIK3, SKAP1, SLC25A26, SLC2A13, SLC2A3, SLC30A7, SLC35D2, SLC44A2, SLC4A7, SLX1A, SMARCC2, SMARCD2, SMYD3, SNU13, SNX13, SP140L, SPG11, SPIB, SPN, SQSTM1, SRBD1, SRSF4, SSBP2, SSR2, SSRP1, STAG1, STIM2, STMN1, STRBP, SUCLG2, SUN2, SUPT3H, SUPT6H, SYF2, TAGLN2, TAL1, TBC1D5, TBCE, TCEAL4, TCF12, TCF4, TDRD3, TENT2, TEX10, TFE3, TGFBR1, TIA1, TIPRL, TLE3, TLE5, TLN1, TMA7, TMED9, TMEM161B, TMEM163, TMEM50A, TMSB10, TMSB4X, TNFRSF1A, TNFRSF1B, TNFSF10, TNFSF14, TOB1, TOB2, TOX, TPI1, TPK1, TPM4, TRIM33, TRIT1, TRPM7, TSC22D3, TUBA1A, TUBA1B, TUBA4A, TUBB, TUBB1, TUBB2B, TUBB4B, TUBGCP5, UBA52, UBAC2, UBB, UBC, UBE2E3, UBE2K, UBE2Q1, UBE3D, UBL5, UQCRH, USP25, UTP14A, UVRAG, VAT1, VPS13B, VPS25, VPS8, WASL, WDR1, WDR31, WDR55, XPR1, XRCC4, YBX1, YWHAB, ZBTB20, ZCCHC7, ZDHHC17, ZDHHC7, ZEB1, ZEB2, ZFAND3, ZNF148, ZNF407, ZNF609, ZNRF2, ZRANB3, ZYX, ZZZ3

Column: pone.0147027.s009.xlsx-Filtered_Gene_List-14-Unnamed_26
Genes (59): ADD1, AFF3, AKAP13, AKAP8L, ARID1A, ARIH2, BCL2, CAMK1D, DIP2B, EIF4G3, ELMO1, ETV6, EXT1, FOXN3, FOXP1, GMDS, GNL3L, GRK5, IP6K1, ITGB7, ITPKB, ITPR1, KDM4A, LRRC8D, LSP1, MAML3, MARK3, MED27, MGAT4A, MSI2, NDUFA10, NXN, PACS1, PLCL2, PLEKHA2, PPP6R3, PRKCB, PRKCE, PRR12, RALY, RAPGEF1, RERE, RUNX1, RXRA, SHKBP1, SIK3, SMG6, SYN1, TAF4, TMCC3, TMEM131L, TMEM163, TMEM164, TNRC18, TNRC6B, WDR20, WWOX, XYLT1, ZFAND3

Column: pone.0147027.s009.xlsx-Filtered_Gene_List-14-Unnamed_31
Genes (167): ACSL3, ACTG1, ADD1, AFF3, AKAP13, ANP32E, APEX1, ARL15, ARPC5, ATF4, BACH2, BCAS3, BCL11A, BLNK, BTBD9, CAMK1D, CAMK2D, CD52, CDC14A, CDK11B, CELF2, CHCHD2, CHST11, CLIC1, CNNM2, CNNM3, COPS9, CRAMP1, DIP2B, EBF1, EEF1B2, EEF2, EIF4B, EIF4G3, ELMO1, EPHX2, ETV6, EXOC4, EXT1, FAM107B, FAU, FGF18, FOXO3, FOXP1, GNL3L, GRB2, HERC1, HMGB2, HNRNPAB, HSPE1, IP6K1, ITGA4, ITPKB, ITPR1, JARID2, LDHB, LRCH1, LRRC8D, LSP1, MAML2, MAML3, MAN2A1, MARK3, MAU2, MGAT4A, MGAT5, MTMR3, MYL6, NFYC, NXPH1, PABPC1, PACS1, PAPPA, PF4, PHF21A, PJA2, PLCL2, PRKAR2A, PRKCB, PRKCE, PSME1, PTMA, PUF60, QTMAN, RABGAP1L, RAF1, RALY, RAPGEF1, RASSF3, RCSD1, RERE, RPL10A, RPL11, RPL12, RPL13, RPL13A, RPL17, RPL19, RPL21, RPL23, RPL26, RPL27A, RPL3, RPL32, RPL34, RPL35A, RPL36, RPL37, RPL37A, RPL4, RPL6, RPL9, RPLP0, RPLP1, RPLP2, RPS10, RPS12, RPS16, RPS17, RPS20, RPS23, RPS24, RPS25, RPS27A, RPS28, RPS3A, RPS4X, RPS6, RPS7, RPS8, RUNX1, RYBP, SERBP1, SIK3, SLC16A7, SLC25A26, SNRK, SSR2, STAG1, STMN1, STRBP, SYF2, SYN1, TBC1D5, TLE4, TMA7, TMEM131L, TMEM163, TMEM164, TMSB4X, TNRC18, TNRC6B, TUBA1B, TUBB4B, UBAP1L, UBE2H, UQCRH, UTP14A, WDR20, WDR31, XPO6, YBX1, ZEB1, ZFAND3, ZNF197, ZNRF1, ZNRF2

Column: pone.0147027.s002.xlsx-Sheet1-Supplemental_Table_S2_Top_15_Up_or_Down_Regulated_Genes_by_Day_Post_Inoculation_PI
Caption: inoculation. The top 15 up and down regulated expressions by time are listed in **S2 Table**  Top 15 Up or Down Regulated Genes by Day Post Inoculation (PI).(XLSX)  Click here for additional data file
Genes (26): ARID5B, CDH23, CDK11B, FOXP1, HDAC8, LFNG, MACF1, MAN2A1, PABPC1, RARA, RERE, RPL11, RPL21, RPL4, RPS10, RPS23, RPS7, RYBP, SIK3, SKAP1, STAG1, TNFSF10, WDR1, ZBTB20, ZFAND3, ZNF609

Column: pone.0147027.s002.xlsx-Sheet1-Unnamed_1
Genes (26): ALOX15, ATP8B4, CARMIL1, CD274, EIF4G3, EPSTI1, EXOC4, FCHSD2, GPHN, HERC6, IFI16, MEF2A, MYCBP2, NAF1, NMI, NXPH1, PCSK6, RPL17, RPL4, SLC16A7, SP140L, TCF4, TDRD7, TENT2, TNFSF10, USP25

Column: pone.0147027.s002.xlsx-Sheet1-Unnamed_2
Genes (25): AVEN, BLNK, CD52, DTD1, EBF1, FCRL1, KDM6A, LSP1, MARCHF1, PRKAR2A, RAPGEF1, RPL11, RPL34, RPL5, RPS20, RPS25, RPS27A, RPS4X, RPS7, RUNX1T1, SCFD2, SLC35D2, TMA7, TMSB4X, ZEB2

Column: pone.0147027.s002.xlsx-Sheet1-Unnamed_3
Genes (27): ARL15, CAMK2D, CDK11B, ELMO1, EXOC4, FCHSD2, MAN2A1, MGAT4A, QTMAN, RPL10A, RPL11, RPL13, RPL27A, RPL32, RPL4, RPL6, RPS20, RPS4X, RPS7, SIK3, STAG1, STMN1, TCF12, TMSB4X, ZEB1, ZFAND3, ZNRF2

Column: pone.0147027.s002.xlsx-Sheet1-Unnamed_4
Genes (27): ATRN, CCND3, CD52, CDH10, CDH23, CDK11B, EXOC4, HMGB2, IER5, LAPTM5, LDHB, LSP1, PDGFD, QTMAN, RAB5C, RPL32, RPS25, SIK3, SLC2A13, SMYD3, STAG1, TMA7, TMCC3, TMED9, TMEM163, UQCRH, ZFAND3

Column: pone.0147027.s002.xlsx-Sheet1-Unnamed_5
Genes (26): BCAS3, CAMK2D, CNPPD1, DIP2B, EIF4B, ELMO1, EXOC4, FAM107B, FCHSD2, GRK6, ITGA4, LFNG, LRRC8D, LSP1, MGAT4A, MYH9, NSMCE2, PABPC1, PFDN1, PLCL2, SIK3, SUN2, TNFSF14, ZEB1, ZFAND3, ZNRF2

Column: pone.0147027.s002.xlsx-Sheet1-Unnamed_6
Genes (25): AKAP13, AKAP8L, ARHGEF1, ARHGEF18, ARID1A, BCL2, CAMK1D, CCNG1, CIITA, DIP2B, DNAI1, DTD1, ETS1, ETV6, EXT1, FAM107B, FOXN3, GNL3L, ITM2B, NPM1, PF4, RPL5, SERBP1, TCEAL4, ZNF197

Column: pone.0147027.s002.xlsx-Sheet1-Unnamed_7
Genes (25): CAMK2D, CD52, CDK11B, ITGA4, LSP1, MGAT4A, PACS1, PHF21A, RPL11, RPL32, RPL34, RPLP1, RPS20, RPS7, SIK3, SLC2A13, STAG1, STMN1, TMA7, TMEM163, TMEM164, TMSB4X, UQCRH, ZEB1, ZFAND3

Column: pone.0147027.s016.xlsx-Sheet1-SUPPLEMENTARY_TABLE_S16_Predictive_genes_for_immunologic_protection_as_generated_by_Dynamic_Bayesian_Network_Analysis
Caption: intracellular degradation of proteins. The description of these genes and function is provided in **S16 Table**  Predictive genes for immunologic protection as generated by Dynamic Bayesian Network Analysis.(XLSX)  Click here for additional data file
Genes (41): ADORA2B, AKT2, ATP2B2, CCL5, CFL2, CISH, CXCL8, ERBB4, FOS, GNA14, HTR7, IFIH1, IFNAR2, IL10RB, IL11RA, IL15, IL1B, IRF9, JAK2, JAK3, JUN, LIMK2, MAP2K7, MYD88, PHKA2, PIK3R3, PLCE1, RAC1, RIGI, RPL14, RPL29, RPLP2, RPS14, SOCS2, SOCS5, STAT1, STAT3, SYK, TACR3, TBKBP1, TLR4

Column: pone.0147027.s003.xlsx-Sheet1-Unnamed_6
Caption: are listed in S2 Table with a more complete gene description list provided in **S3 Table**  List of significantly scored genes by days post immunization using DESeq.(XLSX)  Click here for additional data file
Genes (66): ADAR, AKAP7, ALOX15, ARID5B, ATP8B4, CAMK2D, CARMIL1, CD274, CDH10, CDK19, CNOT4, EIF2AK2, EIF4G3, EPSTI1, ETV6, EXOC4, FCHSD2, FCRL3, GBP5, GIMAP8, GNL3L, GPHN, HERC6, IFI16, IL7, ITGA4, KYNU, MACF1, MDM4, MEF2A, MX1, MYCBP2, NAF1, NAMPT, NMI, NXPH1, PARP12, PCSK6, QTMAN, RAB3IP, RIGI, RPL17, RPL4, RYBP, SLC16A7, SLC25A26, SP140L, SPTLC2, STAT1, SULT6B1, TCF4, TDRD7, TENT2, TMEM131, TMEM163, TNFSF10, TRANK1, TRIM34, TUBGCP5, USP18, USP25, USP34, XAF1, ZCCHC7, ZFAND3, ZNRF2

Column: pone.0147027.s003.xlsx-Sheet1-Unnamed_12
Genes (436): ABCB7, ABL2, ABRAXAS1, ACAP2, ACSL3, ACSL5, ACTG1, ADAT1, ADD1, ADK, AFF3, AFG2A, AKAP13, AMBRA1, ANO10, ANP32A, ANP32E, ANXA3, APEX1, ARHGAP15, ARHGAP17, ARHGAP24, ARHGAP26, ARID1B, ARID5B, ARIH2, ARL15, ARL6IP1, ARPC5, ARRDC3, ASXL1, ATF4, ATF6, ATOSA, ATP10D, ATP2B1, ATP5PD, ATRN, ATXN7L1, AVEN, B2M, BACH2, BANK1, BCAS3, BCL11A, BCL2, BLNK, BTG1, BZW1, CALM1, CAMK1D, CAMK2D, CARMIL1, CBLB, CD38, CD52, CD79A, CD86, CD9, CDC14A, CDH10, CDH23, CDK11B, CDK19, CDK6, CHCHD2, CHM, CITED2, CLIC1, CNBP, CNOT4, COX6C, CR2, CRAMP1, CRISP3, CRTC3, CSNK1G1, CYRIB, DAAM1, DAD1, DAPK1, DCUN1D1, DDX10, DDX3Y, DDX6, DENND5B, DIP2B, DLG1, DNAI1, DOCK11, DOCK4, DTD1, DUSP1, DYM, EAF2, EBF1, EDA, EEF1A1, EEF1B2, EEF1G, EEF2, EIF1, EIF4B, EIF4G3, EIF5A, ELMO1, ENY2, EVI5, EXOC2, EXOC4, EXT1, FAU, FCHSD2, FCRL1, FCRL3, FGF18, FNIP1, FOXN3, FOXP1, FTO, GABARAPL2, GABPB1, GALNT10, GATM, GBE1, GDA, GIMAP7, GMFG, GNAI2, GNAQ, GNG2, GNL3L, GPHN, GRAMD2B, GRB2, GRK3, GRK6, GSAP, H2AZ1, H3-3B, HDAC1, HDAC8, HDAC9, HERC1, HMGB2, HMGN2, HNRNPAB, HRH4, IK, IKZF2, IKZF3, IL27RA, IL7, ILK, ITFG1, ITGA4, ITGB6, ITM2B, ITPR1, JARID2, KANSL3, KARS1, KCP, KDM4C, KDM6A, KLHL3, KSR1, KYNU, LAPTM5, LASP1, LDHB, LGMN, LIN54, LLPH, LRCH1, LRRC18, LRRC4, LRRC8D, LRRK2, LSP1, LTB, MACF1, MAML2, MAN1A1, MAN2A1, MAP3K5, MARK3, MAU2, MBNL1, MCU, MED13L, MED27, MEF2A, MEF2C, MGAT4A, MICU1, MOB2, MTA2, MTMR3, MTSS1, MYH9, MYL6, MYO1E, NAF1, NAV3, NDFIP1, NFE2L3, NFKB1, NFYC, NLK, NME2, NOTCH2, NPM1, NRBP1, NSMCE2, NXPH1, OAZ1, ODC1, OLA1, ORMDL3, OSBPL10, OST4, PACS1, PACSIN2, PAH, PAN3, PAPPA, PARK7, PARN, PAX5, PCSK6, PDGFD, PEBP1, PF4, PFDN1, PHF21A, PHTF1, PITPNC1, PJA2, PLA2G15, PLCL2, PNRC1, POLA1, PPM1A, PPP2R5E, PRKAR2A, PRKCB, PRKCH, PSME1, PTMA, PTP4A2, PTPN18, PUF60, QTMAN, RACK1, RAF1, RALY, RAPGEF1, RASAL2, RERE, RFLNB, RFTN1, RFXAP, RHEB, RHOH, RIC1, RPL10, RPL10A, RPL11, RPL12, RPL13, RPL13A, RPL14, RPL15, RPL17, RPL19, RPL21, RPL23, RPL23A, RPL26, RPL27, RPL27A, RPL31, RPL32, RPL34, RPL35, RPL35A, RPL36, RPL36A, RPL36AL, RPL37, RPL37A, RPL4, RPL5, RPL6, RPL7, RPL8, RPL9, RPLP0, RPLP1, RPLP2, RPS10, RPS11, RPS12, RPS13, RPS14, RPS15, RPS16, RPS17, RPS18, RPS20, RPS23, RPS24, RPS25, RPS27A, RPS28, RPS3A, RPS4X, RPS6, RPS6KB1, RPS7, RPS8, RPTOR, RRAS2, RSRC1, RTN3, RUNX1, RUNX1T1, RYBP, S100A8, S1PR1, SAP18, SAT1, SCFD2, SELENOK, SELENOO, SELL, SERBP1, SERGEF, SERINC5, SESN1, SETX, SGMS1, SIK3, SLC16A7, SLC23A1, SLC25A26, SLC2A13, SLC2A3, SLC35D2, SLC4A8, SLC7A11, SLC9A7, SMG1, SMG6, SMURF1, SMYD3, SND1, SNX29, SOS1, SP140, SP140L, SPAG7, SPN, SPPL3, SPTLC2, SRGAP2, SRSF4, SSBP2, SSR2, STAG1, STIM2, STMN1, STRBP, STX2, SUB1, SUCLG2, SYF2, SYK, TBC1D1, TBC1D25, TBC1D5, TBC1D9, TCEAL4, TCF4, TGFBR1, TIFA, TLE4, TMA7, TMBIM4, TMCC3, TMED9, TMEM131L, TMEM163, TMEM164, TMEM168, TMSB4X, TNFSF10, TNRC6B, TOMM22, TOX, TPM4, TRIT1, TRRAP, TUBA1A, TUBA1B, TUBGCP5, UBAP1L, UBD, UBE2E2, UBE2H, UBE2K, UBE3D, UBL5, UQCRH, USP40, VKORC1L1, VPS13B, VPS8, WDFY2, WDFY4, WDR1, WDR31, XPO5, ZBTB20, ZCCHC7, ZDHHC17, ZEB1, ZEB2, ZFAND3, ZNF197, ZNF318, ZNF407, ZNF608, ZNRF1, ZNRF2
